Gene lists read by software from the paper's tables and supplementary files (Rummagene). Names were converted to human gene symbols, whatever the organism studied; row order is not kept.

Genes (11): ERLIN1 KPRP F2 LCE2B FOXE1 LCE2A LCE4A CKAP5 ADRA1D LRP4 CCDC170
Column: 198_2011_Article_1779.nxml--Lumbar_spine_BMD
Caption: the gene-based GWAS significance threshold of association with the BMD traits (Tables 4 and **5**)  Top genome-wide significant genes associated with femoral neck BMD in 6,636 adultsTest statisticLRP4CKAP5C6orf97F2FOXE1LCE2AKPRPLCE4AADRA1DLCE2BLCE2CC11orf49ZNF408ARHGAP1

Genes (14): CKAP5 CCDC170 LCE4A FOXE1 KPRP LCE2C LCE2B F2 ZNF408 ADRA1D LRP4 CSTPP1 LCE2A ARHGAP1
Column: 198_2011_Article_1779.nxml--Gene

Paper: PMC3249198
